Paper: PMC8958913
Gene lists read by software from the paper's tables and supplementary files (Rummagene). Names were converted to human gene symbols, whatever the organism studied; row order is not kept.

Column: supp_mcs.a006096_Supplemental_TableS3.docx-0-Gene_Refseq
Caption: Supplemental Material
Genes (28): ALS2, ANG, ANXA11, AR, ATL1, CFAP410, DCTN1, ERBB4, FIG4, GBE1, HFE, KIF5A, NEK1, PFN1, PRF1, PRPH, SETX, SPG11, SS18L1, TAF15, TBK1, TIA1, TRPM7, TUBA4A, UNC13A, VAPB, VCP, WASHC5

Column: supp_mcs.a006096_Supplemental_TableS4.docx-0-Gene_Refseq
Caption: Supplemental Material
Genes (20): ALS2, ANXA11, AR, ATL1, CFAP410, DCTN1, ERBB4, GBE1, KIF5A, PFN1, PRF1, PRPH, SETX, SPG11, SS18L1, TBK1, TRPM7, TUBA4A, VCP, WASHC5
